Gene lists read by software from the paper's tables and supplementary files (Rummagene). Names were converted to human gene symbols, whatever the organism studied; row order is not kept.

Genes (19): RALA, ADAMTS5, SMAD1, ATG2B, PTEN, DLL4, PLK2, HOXA1, TNFRSF21, FUT1, MMP13, HMGB1, IGFBP5, BCL2, CXCR4, COL2A1, VEGFA, TXNIP, DLL1
Column: fcell-09-774370.nxml--Expression
Caption: and apoptosis. Further studies on the progression of circRNA in OA are presented in **Table 3**  Functional characterization of the circRNAs in OA——Cartilage tissuePTENTNF-αHIF-1aSOX8MMP13NAMPTSMURF2TRAF6ADAMTS5IRAK3ADAM10TCF4MMP-13RUNX2MAP3K8RIC8A, MID1BloodSmad2FGF18Sox9ATG14TGF-β1IGF1RSPRY1Casz1TIMP3

Genes (62): TGIF2, HDAC7, MAP2K4, TLR4, PIK3R1, DNMT3A, TNFRSF11B, TRAF2, GRN, FGF18, TRAF6, MATN3, KDM4B, CXCR4, PTEN, PAK2, SLC39A8, ADAMTS5, SPP1, ELF3, AIFM1, HMGB1, FUT4, GAS2, A2M, GRK6, SIRT1, SMAD3, ERG, SYVN1, TRAF3, IGFBP7, WNT5B, CCN4, HDAC4, SMAD2, TCF4, GPD1L, ZC3H12A, BCL2, SGK1, PIK3C2A, PTGS2, GNG5, SPHK1, HOXA3, ITGA6, COL11A2, BNIP3, CPEB1, PTHLH, SOX9, WNT5A, HDAC2, CX3CR1, FMOD, CXCL12, HDAC3, MCL1, CCL2, GJA1, GDF5
Column: fcell-09-774370.nxml--Target_gene_s

Genes (17): SMURF2, IRAK3, TCF4, MMP13, ADAMTS5, SOX8, SPRY1, ADAM10, NAMPT, FGF18, MAP3K8, ATG14, PTEN, RUNX2, IGF1R, TIMP3, TRAF6
Column: fcell-09-774370.nxml--Related_genes

Paper: PMC8714905
